Paper: PMC12743641
Gene lists read by software from the paper's tables and supplementary files (Rummagene). Names were converted to human gene symbols, whatever the organism studied; row order is not kept.

Column: sj-docx-2-car-10.1177_19476035251407304.docx-0-Antibody_name; sj-docx-2-car-10.1177_19476035251407304.docx-0-Antibody_name
Genes (11): HDAC1 HDAC10 HDAC11 HDAC2 HDAC3 HDAC4 HDAC5 HDAC6 HDAC7 HDAC8 HDAC9

Column: sj-xlsx-3-car-10.1177_19476035251407304.xlsx-Table_S2-Unnamed_1; sj-xlsx-3-car-10.1177_19476035251407304.xlsx-Table_S2-Unnamed_9; sj-xlsx-3-car-10.1177_19476035251407304.xlsx-Table_S2-Unnamed_1; sj-xlsx-3-car-10.1177_19476035251407304.xlsx-Table_S2-Unnamed_9
Genes (7): HDAC10 HDAC11 HDAC2 HDAC3 HDAC4 HDAC5 HDAC8
